Source: Rummagene, which extracts columns of genes from supplementary tables. Genes are given as human symbols even where the study used another organism, and not in the table's order.

Genes (5): MTHFR, MTR, MTRR, RFC1, TYMS
Column: 1755-8794-3-42.nxml--Variable

Paper: PMC2949778
